Paper: PMC9226621
Gene lists read by software from the paper's tables and supplementary files (Rummagene). Names were converted to human gene symbols, whatever the organism studied; row order is not kept.

Column: Table_1.XLSX-Sheet1-Unnamed_2
Caption: accession no.: PRJEB37711. A complete list of genomic sequence data is available in the **Supplementary Material**  Click here for additional data file
Genes (9): ATP5PF, F10, F11, F2, F3, F5, F7, F8, F9
